Paper: PMC11137018
Source: Rummagene, which extracts columns of genes from supplementary tables. Genes are given as human symbols even where the study used another organism, and not in the table's order.

Column: 41598_2024_Article_62741.nxml-Table_2-Gene
Genes (23): ARID1A, FANCB, POTEF, FUBP1, EPHB3, CHD2, EPOR, CDKN2A, NOTCH1, JUN, EGFR, RGPD6, KIT, BCORL1, KMT2B, GFRA2, POTEJ, RANBP2, KDR, SPEN, PRKG1, UBC, EGF

Column: 41598_2024_62741_MOESM1_ESM.xlsx-Supplementary_Table_S1-Unnamed_2
Genes (538): IKZF4, SIX5, RPL5, SOCS1, HRAS, FBN2, HSPA4L, HIBADH, VHL, CDK8, FOXA2, FHIT, HLA-F, TCF7L2, ZNF662, SHH, PON3, ARHGAP35, FOXE3, HNF1B, KIT, NF1, MLLT3, ERCC4, JUN, AR, AXIN1, TSC1, SETD2, HNRNPUL1, RXRA, NTRK3, RICTOR, NBPF14, WT1, CBR3, CEP57, CYP1B1, ZNF329, GPC3, ERCC3, TCF3, KMT2B, CD19, EPHA2, RASA1, ACTA2, DOT1L, IL10RA, TP53, AURKB, CYP3A4, MYH6, HEXIM1, CHEK1, PCDHA12, SETBP1, PTPRD, SPDEF, TSC2, BCOR, PRKN, ACTA1, FOXS1, ZFP2, DDX3X, ZAP70, FUBP1, MCL1, CDC73, ATRX, JAK2, XPC, ROS1, APC, IKZF1, EWSR1, CSF1R, KMT2C, RAD50, TPMT, HLA-DQA1, CDK12, CHD2, KDM5A, MED12, VEGFA, JAK3, PPP1R15A, CRLF2, EIF5A, DCAF5, GATA2, APOB, KLHL14, HSPA4, RECQL4, MTAP, KMT2A, RNF139, CD40, ACTC1, SNRNP70, FCGR3B, RPS15, ETV5, FOXP1, CD79A, HLA-C, RPL23A, GNA12, GLI1, ZFHX4, KDM6A, ZNF71, COL11A1, FLT4, HLA-DQB1, IL6R, STAT3, RUNX1T1, EPHA10, TRMT1, POLE, ARID2, MEN1, ATM, MSH3, ASXL1, RAB3GAP2, EGLN1, KRT72, SDHD, NIPA2, ERBB3, TUSC3, FCGR2C, SLIT2, SMARCA4, ERG, H3C4, NUB1, KRAS, PRSS3, ZNF630, RGPD8, TIMM8B, GRIN2A, AUTS2, RARA, TMPRSS2, NKX2-1, AJUBA, CBLB, CSF3R, POTEJ, ING5, TAF1, ETS1, HLA-B, MYH9, FGFR4, AKT2, ASTE1, BCL2, JMJD7, CYP3A7, FOXO1, TIGIT, PRDM1, ARMH4, MLH3, RAD54L, MDM4, GRIN2C, NBN, SPEN, GSTP1, NOTCH3, RMND5B, XRCC3, SGK1, REPIN1, PRSS1, FANCI, NF2, BRD4, AMER1, KDR, CBLC, ECT2L, SMC1A, CD81, UGP2, STK11, ZNRF3, OS9, MYCL, CEBPB, RGPD1, PIK3R1, SMARCA1, UGT1A10, SIRT3, GEN1, TYRO3, SF3B1, CDKN2A, HIF1AN, MYBL1, SOX9, TNFAIP6, PBRM1, HAVCR2, CREBBP, PALLD, FDPS, ENG, HLA-DPB1, TERT, ARID1A, NUP98, SLIT1, CHEK2, RBM10, HLA-DQA2, CD22, ZFHX2, BCORL1, SOX10, NRG1, EPHA8, ACVR1B, ERCC2, NUP62, MAPK3, ZFHX3, TP73, SDHC, GATAD1, RAF1, ABCB1, KIF23, H4C11, EPOR, FANCD2, RAD51C, BUB1B, NCOR1, DNMT3A, ARAF, GAS2, BEX5, SRC, RNF181, IRS2, CHURC1, NLK, LDLR, RPTOR, CDKN1A, ZBTB47, CFTR, PCBP2, H3C3, CBL, GATA6, CYP3A7-CYP3A51P, FOXD4, HOXB13, FOXL2, H4C9, AURKC, FEV, FH, SCG5, MTHFR, CHD4, RNF43, KIF1B, RAD51D, SMC3, PTPRS, RUSF1, GATA4, SNRPA, ERCC5, ZNF90, ABRAXAS1, NSD2, MYH7B, MAF, MALT1, FLG, RSF1, SDHB, CYP3A43, EPHB3, IFIT1B, SOX17, IDH1, PHOX2B, BRCA1, GNAL, FBXW4, MAFB, DDX3Y, HGF, HYAL2, HDAC4, ETV1, BRCA2, BORCS8-MEF2B, CBR1, RHOA, UBC, H3C10, CCND2, ERBB2, RB1, ETV6, FGF10, MEF2B, PIK3R2, PTPN13, PAX5, RAD51B, IFNL2, STAT4, RPS6KB1, NTRK1, UBB, KMT2D, DNM1, DYNC2H1, DDB2, STAG2, GPS2, U2AF1, PSMA4, ERCC6, EP300, NOTCH1, KDM5D, LZTR1, PRKG1, PTPRF, PTCH1, GATA5, PML, XPO1, TOP2A, ZNF30, POTEE, FANCA, ERBB4, KRT7, LRP1B, EPHB2, CTNNB1, TMSB10, MYH11, AKT3, PREX2, NCOR2, RARG, MYH14, WRN, NKX2-4, HLA-A, PABPC1, CARD11, RGPD6, FOXA1, ACTG1, IL2RA, CTRC, WDR1, GLI2, MYB, H4C8, NPM1, GNAQ, FGFR2, NT5C2, ZNF471, BMPR1A, MSH2, HNF1A, MAP2K4, NTHL1, CYP2D6, CRKL, HSPH1, BARD1, CYP4Z1, FGF6, TCF4, GFRA2, PRSS2, FOXC2, PDGFRB, ARID1B, ZNF462, MYL1, SMARCE1, MKI67, MET, FOXD2, WEE1, RGPD2, SLITRK5, ABL1, LTN1, HIF1A, SMAD4, VRK2, UMPS, RGPD3, PIK3CB, DIS3L2, UTY, BIRC2, CIC, BCL11B, BSG, PABPC3, ZRSR2, PDCD1, EBF1, KEL, HES1, TBL1XR1, GRIN2B, CEBPE, BIRC3, TOX4, RAC1, RANBP2, EZH2, POTEF, FANCB, ABCB4, CTNNA1, ACTB, CEBPA, MKRN1, FCGR2B, NSD1, ELF3, MAPK1, MIB2, ZNF620, NDUFC2, FGFR3, SFPQ, NOTCH2, PAX8, MAP3K1, PPP2R2A, PDK1, ZNF443, HLA-G, ATR, TAF1L, PIK3CA, SLX4, MAP2K1, DNM2, TBC1D12, PDE4D, RGPD4, TBX3, RGPD5, MYCN, USP22, EGFR, FLT1, MLLT1, FGF14, SUFU, EGF, PIK3CD, GOLM2, SRSF8, ACVR2A, H3-3A, FOXA3, RFX1, GABRG2, RET, DPYD, ATP7B, BCR, POTEI, FCGR2A, PMS2, FOXG1, FOXQ1, MEF2C, CYLD, ZCCHC17, STAT6, KRT3, CASP8, SUZ12, IFNL1, MYH7, OR8K1, FBXW7, CUX1, MBD6, BRAF, PRNP, BCLAF1, H3C2, POU3F1, POLH, FBXO11, NUCLEOLIN, FANCM, SLC47A2, SRP14, MSH6, AXL, ETV4, POLD1, DDR2, TGFBR2, MYLK, BMP2K, CBFA2T3, SH2B3, PTPN22, KDM5C, MPL, OR8U1, EPHB4

Column: 41598_2024_62741_MOESM1_ESM.xlsx-Supplementary_Table_S2-Supplementary_Table_S2_Recurrence_rates_of_SNVs_in_the_top_recurrent_genes
Genes (25): RARA, CDKN2A, STAG2, NF2, TP53, ERBB3, PTPRD, FGFR2, EWSR1, LRP1B, POTEF, KRAS, RGPD4, NF1, EGF, RGPD5, NCOR1, RGPD3, KMT2C, KMT2B, PAX8, RB1, RGPD6, RGPD8, RGPD1
